Paper: PMC13783162
Gene lists read by software from the paper's tables and supplementary files (Rummagene). Names were converted to human gene symbols, whatever the organism studied; row order is not kept.

Column: mmc2.docx-2-No
Genes (6): C3, C2, C4A, C6, C7, C5
